Paper: PMC10963860
Gene lists read by software from the paper's tables and supplementary files (Rummagene). Names were converted to human gene symbols, whatever the organism studied; row order is not kept.

Column: mmc4.xls-Sheet1-NAME
Genes (24): ACO2 ACSS1 ATP5F1A ATP5PO FLOT1 GAR1 GLIS3 HADHB HSPD1 LIG3 MAFA MAFF MYO1D PHF14 RAB10 RAI1 RPS25 SORCS2 STT3B TEFM TMEM33 UGT1A6 WIF1 YBX1
